Paper: PMC9021288
Gene lists read by software from the paper's tables and supplementary files (Rummagene). Names were converted to human gene symbols, whatever the organism studied; row order is not kept.

Column: 41467_2022_29688_MOESM4_ESM.xlsx-SupFig15-Unnamed_0
Genes (8): CYP3A5 CYP2C19 CYP2D6 CYP2B6 CYP3A4 CYP1A2 CYP2C9 CYP2C8
